Gene lists read by software from the paper's tables and supplementary files (Rummagene). Names were converted to human gene symbols, whatever the organism studied; row order is not kept.

Genes (230): DOK1 SNX29 NUFIP2 H1-10 HABP4 TBC1D4 ANKRD13D GPBP1 LRRFIP1 NDRG1 USO1 FRMD4A CNOT12 MAD1L1 OXR1 KLC2 SPEG PCBP1 EEF2K PTMA HNRNPU TP53BP1 TFE3 ABCF1 TRIM28 ZYX LARP7 TOE1 SYNRG SON OPTN NAB2 SRRM2 ABLIM3 KMT2B TACC3 AAK1 IFI16 RAB11FIP5 CDC26 HSPA8 FLNA REPS1 TPX2 KLC1 RSL1D1 AKT1S1 TBC1D2 PXN AVEN NHSL3 GRIPAP1 PALM2AKAP2 ENO1 FOXK1 FOSL2 TOR1AIP1 WNK1 PSMA5 MRTFA EIF3J RRP9 PFDN4 NSUN2 RABEP1 LRMDA CBX3 PALLD JUND NFX1 FIP1L1 EEF1B2 ATF2 DYNC1I2 PRRC2B ARHGEF11 THRAP3 MAPK1IP1L CCDC61 SAC3D1 YAP1 SPECC1L NAP1L4 LEMD3 MAX PID1 ALYREF CEP170 SLC9A1 YBX1 PRRC2C PSD3 CCDC43 DDX42 LARP6 CCDC86 PRRC2A H1-2 SAFB LMNA EIF4EBP1 KLHDC4 HEXIM2 PHF2 FAM174C ERRFI1 DBNL CSRP1 PLEKHA3 HNRNPM FTH1 CTPS2 CTU2 PDAP1 TBX2 RPS6 PCYT1A ZGPAT DOCK7 MYO18A TPM4 DTD1 CDK13 ZNF521 DYNC1LI1 PRRX1 HSPD1 PHRF1 KANK1 PEAK1 VIM BCLAF1 SRRM1 PKM TOP2B ULK1 TRA2B DSN1 HNRNPA2B1 MIDEAS MYEF2 NMD3 CDK12 FOSL1 PHAX MCC ARMH4 PA2G4 EIF4G1 HSPB1 TMSB10 TPD52L2 DAXX H1-5 FUBP3 MYH9 LARP4 SH2D4A BABAM1 MAGI3 NUCKS1 GIT1 BAD KAT6A C1orf226 KANK2 DDX55 EPS8 HNRNPA3 DNAJC1 JUNB MAP7D3 SASH1 RAI14 HSPA5 AKAP12 RAD9A PTMS TNRC6B FN1 FKBP15 HMGA1 PJA2 HSPA9 ESF1 MCRIP1 INO80B LIMA1 NRBP1 CCDC124 KHDRBS1 UTP18 LDHB HIRIP3 ZFYVE19 MCM2 NANS DAP SDCCAG8 HMGA2 TNS1 H1-3 DPH2 FLNC PATL1 SNAPIN UBL7 TOP2A PSEN1 RCHY1 AHNAK TMEM233 NPM1 ZC3H4 PDCD5 GPSM2 MNAT1 BRD1 MAP2 LARP1 MAP4 PLEKHO1 PUS1 ANKLE2 CHAMP1 DIDO1 BORA AHNAK2 AFDN RPS21
Column: pr2c00240_si_001.xlsx-Table_S8_1-hr_treatment-Unnamed_3
Caption: pr2c00240_si_001.xlsx

Genes (499): YBX3 NOLC1 SLC4A1AP THRAP3 MMACHC SMN1 SP4 CIT UPF1 NCAPD2 PABIR1 JUNB USP10 MRTFA CDC23 MPDZ KLC4 SMC4 RAD9A EEF2K DPYSL2 TOM1 SHTN1 LARP4 MTCL1 HNRNPA2B1 XRCC1 ANLN HTT HCFC1 PKP4 MINK1 GLCCI1 AHNAK2 OSTF1 TNS1 TMPO RPS3A SHB INF2 MAD1L1 EIF5 RPLP1 KANK1 FOSL1 ARHGEF11 ABCF1 CTTN CCDC92 ADAR ZNF521 STAU2 GRB10 STAT3 SPICE1 TRIP6 MCRIP1 RRP1B ZYX AKAP11 GAK CAP1 CAST PDLIM2 VCP NFATC2IP ENTR1 SRSF9 PFDN4 COPB2 ARHGEF2 PHLDB2 RPS14 ANKIB1 PPP6R3 MAP1B LUZP1 PRR12 ZC3H18 YWHAQ MCM2 POLR2A RICTOR EDC4 FAM114A1 CHAMP1 PSMA5 POLD3 TSSC4 CCDC9 LSM1 NOTCH2 H1-3 MLF2 RBM8A PALLD MYO18A TNRC6B PPAN FRMD8 BRCA1 LARP1 PRUNE2 ENO1 STK10 MAP1A INCENP ELL STK17A YRDC CCDC6 SPECC1L PRDX5 SPAG5 SORBS3 MAP1S SCRIB AKIRIN2 EIF3J CDC26 SLAIN2 EIF4B PSD3 NUDCD3 MCM4 HMGA1 ARHGAP35 CNOT12 RRP8 MTCL2 TK1 AFDN RIC8A NIBAN2 FOXK2 GEM NIFK RPRD1B PLEC DFFA DNTTIP2 STUB1 HJURP BAG3 MFAP1 RTN4 MEPCE HABP4 MAPK1IP1L ZC3H4 NCAPG HNRNPM TBC1D4 EPB41L2 AHDC1 MYCBP2 INO80B SPEG MYO9B TFPT PAK2 SYNPO CDCA3 MYH9 BCL9 GORASP2 PBK CRIP2 PSME3 C19orf47 RANGAP1 MIA2 CARHSP1 OGFR PALM2AKAP2 PPP1R9B TNIP1 CDCA8 JMY BRD2 H1-2 NUCKS1 ARAP1 SLC4A2 ITPR3 PJA1 MEX3C STMN1 PNISR RIPOR1 DYNC1I2 SUPT6H SLBP FAM234B MICALL1 CSRP1 TOR1AIP1 ABLIM3 LMO7 KCTD12 LIMD1 EIF4EBP1 TOP2B AMPH PLEKHO2 CDCA5 GOLGA1 MAP3K20 SMARCAD1 KIF13A TRMT112 ZC3H13 CTNNA1 RIMS3 ZNF609 RIN1 PCNA ZNF395 BZW1 AHCTF1 SDE2 LARP1B CDCA2 RCC2 PCYT1A PUM1 TBX2 ZBTB21 MIDEAS YBX1 FRMD4A PTPN12 RAB11FIP5 FTSJ1 TMEM233 KRI1 DCP1B DDX21 SYNRG GIGYF1 DNAJB6 RABEP1 SRFBP1 KLC2 TRIM28 RANBP3 EPS8 UBAP2L ERCC5 VIM LMNB1 NCOR2 PHRF1 RELCH MAX ERBIN EIF5B ERRFI1 IFI16 H1-10 PUS1 FUBP3 GATAD2A CCDC43 PRKAR2A RILP FKBP15 C12orf43 ACIN1 DYNC1LI1 PROSER3 DENND4A ARGLU1 DYNC1LI2 EPN2 ZFYVE19 FOSL2 NAA30 PFKFB2 RBM12 PDAP1 DHX29 LRMDA DBNL UBXN7 TPD52L2 PAK4 DPYSL3 DST MAGI3 BAD TTC28 GATAD2B SNAPIN RSF1 MAP2 NSFL1C FTH1 MAPK1 NUMA1 SLC7A6OS FNBP1 TACC3 LGALS1 MAP4 TCF3 NONO RRAD LMNB2 SPECC1 ATG4B MKI67 TCOF1 CTTNBP2NL BRF2 NAP1L4 STRAP H1-4 DSN1 ANKLE2 CEP170 GIT1 ABLIM1 AAGAB DDX42 PHF14 IRF2BPL TPX2 CAVIN1 PDLIM1 PRRC2A LARP7 CLNS1A ARHGEF12 EPB41L1 ASF1B NCOA7 YJU2 CCDC86 JUN SASH1 TPI1 AMBRA1 ARFGAP3 MDC1 BABAM1 TRAK2 EIF3F JPT1 RELB IRS2 RFFL PRAG1 G3BP1 WRAP53 PARD3 CLK3 MRGBP MAP7D3 PCBP1 TBC1D9B CTPS1 HSPB6 USP7 NAB2 TRAFD1 GIGYF2 NEDD1 PXN HEXIM2 KIF23 ACLY AAK1 AHNAK TP53BP1 TARS1 ESF1 TJP2 SERBP1 CTSD TJP1 PTMA TGS1 TMF1 KIAA1143 RTN1 KLC1 URI1 PRICKLE2 SSX2IP SNX29 SDCCAG8 BLOC1S3 KPNA2 KANK2 NMD3 RPS6KA3 NHERF1 RFC1 DLGAP4 AVEN KIAA0232 KLF12 MTMR9 SNX17 EPN1 PRKAR2B NDE1 ZRANB2 LEMD3 PEX19 SMNDC1 MCC HNRNPU RPLP2 PRXL2C FLII FLNA FOXM1 CLASP1 EIF3K C11orf96 DAP MLLT11 ATP5F1A RAI14 TAB1 SQSTM1 CGGBP1 PPP1R14B RPL22L1 PDCD5 TOP2A PPP1R35 FERMT2 SRRM2 ZC3HAV1 ZDHHC5 NIBAN1 SP1 H1-5 ATP5F1B HIRIP3 CIRSR MRTFB GTSE1 RPS17 LIMA1 IL17RA CDK1 ATXN2L FOXK1 CEP170B PWP1 SH3KBP1 PAXX DHX16 NUFIP2 MLPH ZC3H8 TDRD3 MRE11 SMAP2 MTA2 TRIR POU2F2 ZNF148 NUMBL LEO1 SIPA1L1 ALDOA JUND HSPA9 NOP56 NUMB EFHD2 ERCC6L WDHD1 PHACTR4 ANKRD17 ZEB1 DPH2 DDX55 DCAF6 ZNF106 CCNL2 CEP131 EIF2S2 LMNA SHROOM1 LARP6 TNS3 ITPRID2 MIA3 BCAS3 DAXX DPF2 MIS18BP1 RAPH1
Column: pr2c00240_si_001.xlsx-Table_S9_24-hr_treatment-Unnamed_3
Caption: pr2c00240_si_001.xlsx

Paper: PMC9724709
